Source: Rummagene, which extracts columns of genes from supplementary tables. Genes are given as human symbols even where the study used another organism, and not in the table's order.

Genes (972): CEP350, CDC37, SOCS1, RPS27, RALA, TASL, IL2RG, DEK, NCF2, NEDD8, MINK1, TCIRG1, LHFPL2, RPS17, CDC42EP3, IRF1, RTCB, ITM2B, RDX, BAX, RPS14, TLE5, HSP90B1, VIM, ATP6V0C, HIPK2, N4BP2L2, TRAFD1, LPL, MARCKS, RHOA, APH1A, GBP5, BST2, ALOX5AP, RPL10, TXN, NAPSA, SDF2L1, RPL35, TFRC, PARP14, PPP4C, UBE2D2, STAT1, COX5A, TCEAL4, BLOC1S2, EVI2B, TNFSF13B, GCH1, TMEM179B, RPL41, PDIA6, UBE2W, EIF4G1, FGD2, NPC2, HEXB, RPL15, RAB13, CD72, ARHGEF3, ADPRS, PNRC2, IGF1, UBL5, MT-CYB, FABP3, GBP1, PSMA5, GADD45B, MT-ND3, CYBB, PSME2, FBXO6, GNB2, IER3IP1, RAB8A, CASP1, NUCB1, CD44, COMT, TCN2, CAMP, ATP1B1, AKAP13, HSBP1, PPP2R2A, SCIMP, HMGN4, RPL4, FBXO7, CD300A, SCARB2, CDC42, IFI44L, SIDT2, RIPK2, VAMP5, IFIT5, SAMD9L, SLC8A1, SP140, CD40, BSCL2, RPS4X, MT-ND2, NR1H3, CD302, RPL13, EMD, CCNI, MIF, RPS26, HLA-B, SMCHD1, MTHFD2, RNASEK, NFKBIA, TALDO1, IFIH1, ARHGAP17, TSPO, RPS9, DDOST, IDO1, RPS13, RPS25, MAX, LAIR1, PLEKHO1, NRIP1, CD300E, SIGLEC1, ZFP36L2, BLOC1S1, SELL, WSB1, OASL, TMEM219, MT1G, DYNLT1, BLVRA, LILRB3, PFN1, CTSS, PIK3AP1, NECTIN2, PSMA2, CDC26, TRIM22, HEXA, HLA-DQB1, LILRB4, UBA52, SLC31A2, PLAAT4, PSMB6, RPL38, HSPA8, RPS6, SRP14, RPLP0, HELZ2, GIMAP4, TRIM5, NMI, ATP5MJ, LDHA, APOE, ZFP36, SLAMF8, CLEC2B, CD48, RPS15A, CCL8, WBP2, LTA4H, SUB1, UQCR11, DNAJC15, MT1F, CCL2, BIRC3, ABI3, ZNF706, TMBIM4, HLA-DRB1, AIM2, CREM, ATP5PO, FABP4, SNX10, ZBP1, KIAA0040, OSBPL11, RPS18, FGL2, DUSP5, IFI44, CASP4, JUN, RPL27, MT-CO1, LCP1, MED8, LACTB, RPS8, TTC14, PLA2G7, ANXA5, FUCA2, TMA7, PDE4DIP, IFITM1, OAS2, EPSTI1, CHMP4A, MEA1, SERPINB9, BCL2L13, GPBP1, GNG10, ADIPOR1, LGALS2, ATP6V1G1, CMC2, OAS3, JAK2, GPX3, PCBP2, LMNB1, EIF5A, MRPS24, CD74, MLX, TNFRSF1A, RBMS1, VSIG4, LILRA5, ZC3HAV1, DDAH2, CD52, AK2, CLDN23, HNRNPDL, USP18, COMMD6, HLA-DPB1, CNPY2, RPL26, SCCPDH, MGST2, CRIP1, CTSC, RASGEF1B, HLA-A, ATP6AP2, RPL36, CTSL, NOP10, TBCA, SAMD9, UBC, CYTH1, PGD, MIA3, GRINA, THEMIS2, RAC2, VCP, GLUL, CD63, GRB2, RAB20, NDUFB1, WIPF1, IRS2, TGOLN2, NDUFB8, CITED2, LAG3, UBE2L6, ACSL1, PPA1, MT-ATP6, DTX3L, PTPN1, LCP2, ARF1, NEU1, GBP2, CCL4, RPS19, CD14, HMGA1, FYB1, CSTA, SNX2, SHFL, CD83, RPL18A, NDUFA3, NRBF2, GNB4, ATF5, SEM1, LGALS1, CSNK2B, GMPR, RPL31, RPS2, IFI27L2, MCL1, RNASET2, LPIN2, GLRX, PLAAT3, GNG5, PSMB2, EIF2AK2, LGALS3BP, CD163, EIF3L, IL4I1, AXL, PPM1K, HCST, LILRB1, RPL10A, RRBP1, SP110, SOD2, PFDN5, CAPZB, IFI35, SYNGR2, NEXN, CD69, ICAM1, CXCL9, SAMD4A, TOMM7, CALM1, CHMP3, IGFBP2, UVRAG, HNRNPA2B1, TMSB10, RAB24, HSPA5, RBBP6, REX1BD, ALDOA, HCLS1, RBCK1, SNX1, AKIRIN2, LYN, CD82, MT-ND4L, ATOX1, TMEM35B, MS4A6A, MRPL43, GLDN, HAMP, ARHGAP18, SAMHD1, HLA-C, TRIM25, MRPL17, SNX6, PHKG1, LYZ, TMEM176B, SMARCA5, MIS18BP1, DMAC1, EWSR1, HIF1A, ARHGAP25, BHLHE41, AZI2, RPL37A, MYD88, MRPL54, CLDN7, PML, HERC5, GBP4, SP100, RPL6, TIMP2, MAN2B1, PHACTR2, APOBEC3G, CGAS, TRANK1, PSMC2, CD80, PLD3, BAG1, SLC25A6, TMEM109, TAGAP, CNN2, SERPINA1, SGK1, ZYX, BANF1, HLA-E, CALHM6, ANPEP, VAT1, HESX1, PPDPF, RPL32, XAF1, MARCO, RNF130, NDUFA13, NDUFA1, ICAM2, POLR2L, EDEM2, PANK2, PPP1CB, PPP1R18, RPL28, RAB9A, JUND, LAPTM5, CYSTM1, SEC62, ZNF638, RNF114, CCL4L2, FNIP2, DNAJC25-GNG10, RETN, SCNM1, BACH1, HSH2D, PNPT1, EIF1, GABARAP, CETN2, DOCK8, COPS9, MT-ND4, LST1, ARL2, APOC2, COXFA4L3, PSMA6, PLEK, MDK, NDUFC2, BNIP3L, MRPL27, PLSCR1, OAS1, PSMB10, RGS1, PPP2R1A, LAP3, CBR1, CLIC1, TREM2, SDF4, CEBPB, CCRL2, RELB, INHBA, CHP1, SRGAP2, GLMP, LY96, NR3C1, CMTM7, CD68, PHLDA3, FPR1, MYL12A, MT1M, NOL7, SKP1, HMOX1, HPGDS, CST3, NBN, CD274, RPL5, ADAP2, TCF7L2, IFNGR2, SCD, GM2A, SEC11A, HLA-DRA, RTP4, CCDC90B, TAGLN2, FCF1, CPEB4, RAD23A, STX11, S100A4, TMEM176A, H3-3B, RPL23A, MNDA, PHF11, FERMT3, BRD2, DSTN, PHACTR4, RPS24, CHURC1, TINF2, SLC3A2, FBP1, SDSL, CDC42SE1, LDHB, BLZF1, BLNK, RAB10, PNRC1, ARRB2, RBX1, CHLSN, HEBP1, EPN1, PLAC8, MAFB, ASCL2, PET100, GOLGB1, NAPA, RPS10, DDX60, CXCL11, IFI30, CD2AP, SRGN, PGAM1, MT-ND1, SPTLC2, CCL18, ETV7, HIGD1A, PARP10, CXCL10, APLP2, RPL11, AMFR, PTTG1IP, LAMTOR5, ZNFX1, HLA-DQA2, PCGF5, AQP9, VAMP2, SNRPC, CCDC85B, CD9, UQCRB, SERPINB1, HPS5, PPIF, IRF8, IFIT1, RPL36A, RPL34, RNF19B, RPN1, ARF5, COX7A2, CCR1, RPL27A, RPL13A, HLA-DQA1, RASSF4, ACOT9, CD55, STMN1, ATG3, MT2A, IER2, IFI16, LGALS9, TGM1, FKBP15, RESF1, RPL35A, PEA15, NDUFA12, ACTB, PSMB9, PRR13, C3AR1, REL, COX17, CFD, TFEC, MS4A4A, MSR1, TMBIM1, HERC6, MT1X, IL27, FYTTD1, SMIM29, ARID5A, IL1B, SERPING1, DNTTIP1, ARPC4, MRPL33, SEC13, CFLAR, MT1E, NAGK, RPL39, IRF2, ARHGAP27, EEF1G, ARL8B, GIMAP7, CTSD, IL1RN, RIGI, IRF7, ARL6IP1, SNRPB2, TMEM140, TCF4, TNFSF10, TCEAL8, RUBCN, ESRRA, MPP1, STAC3, COX6C, PTAFR, HM13, LILRB2, GAPDH, PARP12, WAS, DDX60L, SEC61B, SZRD1, ISG20, NADK, LGMN, CES1, UQCRQ, CNPY3, SLAMF7, RPS23, ATP5MG, PRKCD, TNS3, RBMX, DBNDD2, NR1H2, ADAR, PARP9, HNRNPF, CNBP, ATP6V1F, S100A13, PSMA1, CCL3, ARPC1A, GOLGA4, NDUFA11, STOM, RAB8B, MTCH1, FOLR3, DYNC1I2, PFKFB3, RGL1, RPS16, TOR1B, CALCOCO2, DDIT3, PPP1R11, C3, IFITM2, TUBA1C, NCF1, ATF3, DEFB1, MRPS22, KDELR1, NUB1, RPLP2, NT5C3A, MICOS10, XRN1, GTF2B, PSMB8, TAOK1, RABAC1, NRROS, DENND2D, NBPF14, UBB, HNRNPH1, GPI, SAP18, COX16, ELOB, CLEC12A, JAK1, CCL3L1, CTSB, PILRA, SPI1, PEF1, C1QC, NUPR1, TCEA3, H1-0, S100A9, EIF3J, CTNNB1, MFSD1, JMJD1C, RPS29, MRPS18C, IFI6, PPIA, TSLIG1, TRIM21, EIF2S2, MRC1, MX2, ELF1, CD36, EIF5, PPP1R15A, LTAP1, C1orf56, CSF1R, DPYSL2, DUSP6, NINJ1, ARAP1, RPL23, OTUB1, MT-ND6, CALM2, SMIM30, SF3B2, P2RY6, RPS5, RNF13, PSMA7, APOL6, EHD4, ACOT7, MGLL, UNC93B1, TNNI2, OPTN, STAT3, IFIT3, TYMP, TUBA1A, FABP5, SPOP, CD84, TREM1, NGRN, NDUFA7, ZNF385A, RPS28, SHISA5, LIMD2, ARHGDIA, RPS11, CIAO2A, SDS, CBX3, RPS4Y1, TRIM38, VASP, BAZ1A, TNFRSF14, ABHD12, ATP5F1E, GNPTG, DRAM1, HLA-DMA, RSL24D1, RPS15, CMKLR1, MT-CO3, ANXA11, CSRNP1, WARS1, VMO1, LAMTOR4, BBLN, MRPL18, RPL17, PSMF1, ETV6, IFI27, SSB, EIF3G, HLA-F, RPL21, DAZAP2, TAP1, CDKN1A, RNF213, CNDP2, PCOLCE2, ISG15, TOMM5, TIMM23, CAST, CEBPD, TGFB1, LY6E, CMPK2, SF3B4, DUSP3, BCL2A1, LYSMD2, APOC1, ACP2, CREG1, OGFR, UQCRH, RPS3A, ATP5ME, ABCA1, NR4A3, RPS27A, GK, M6PR, PSMA3, RGS10, SASH3, APOBEC3A, GPD1, TRIM69, RPL9, DSE, PABPC4, MGAT1, PAFAH1B1, HNRNPA3, RHOG, LIMS1, RPL12, TNFSF13, IL10RA, MT-ATP8, HAVCR2, STAT2, FXYD6, TANK, TENT5A, PPIB, TMEM123, SRA1, USP15, TNF, NAMPT, RPL7, VKORC1, PARL, AUP1, DHX58, SIRPA, EIF3E, CALR, PDIA3, MYOF, GCHFR, COMMD9, TPI1, MZT2B, IFITM3, WASHC1, RPS20, RPL24, PCBP1, RPL22, PIM3, NASP, ATP13A1, LIPA, R3HDM2, JUNB, RSAD2, RAB1B, PHF3, CORO1A, TPR, ID2, STK17A, FKBP8, RAB31, MLF2, BAK1, ZNG1B, COXFA4, IL15RA, ZBED1, NME2, CPE, MRPL23, HSP90AB1, UTRN, BCL2L1, APBB1IP, IGFLR1, APOL3, PTP4A1, NMT1, NAP1L1, MIIP, CD38, TMSB4X, TLN1, EIF4A1, SREK1IP1, FCGR3A, ANKRD22, SSU72, RPL3, SAT1, UCP2, HSD17B11, TPM4, COPS5, RPS3, HMGN2, KLF6, IFIT2, CYTIP, CHST11, FPR3, DRAP1, RABGAP1L, MX1, NCOA7, DCXR, GALM, FN1, FCGR3B, TPM3, STAP1, GMFG, SVIL, CNP, ANXA4, CKLF, DNAJA1, COX7C, SQSTM1
Column: pnas.2018587118.sd01.xlsx-MNP_moderate_vs_healthy-Unnamed_0

Genes (1706): TIFA, RYBP, EAF1, PDXK, ARL8B, ACSL5, CAT, HLX, PDE4B, H2AZ1, RPS27L, CD47, CMPK1, IFIT1, ADM, SOD1, UBE2D2, TYROBP, HSP90B1, SMIM14, CXCL3, RRBP1, EPSTI1, ARPC1B, TRAPPC6A, PLEKHO1, PLEKHB2, ZBTB43, MERTK, CIRBP, RPL39, LYPLAL1, RRAGC, RPL29, IL1B, BIRC3, PTP4A1, SP110, RBMS1, CDC42, NPC1, PFN1, CPE, PTPRE, JAK3, C1QB, CD84, NR4A3, RPSA, SARAF, PPP2R2A, CATSPER1, GNB4, IKBKE, DUSP6, ELOB, CTSW, CD14, RPL24, AMIGO2, KIF1B, CPEB4, RPS29, SOCS1, GALC, PIK3R5, LHFPL2, GBP1, GSTP1, SEC62, EIF2S2, NDUFB4, APOL3, INHBA, SHKBP1, HPGD, RPL22L1, DNTTIP2, ATF5, GPD1, PAK1, CALCOCO2, SEC61G, SMIM3, XRN1, PDCD4, NAP1L1, NECTIN2, RIN2, MYL12A, PLAAT3, PNPLA6, SH3GLB1, ATP6V0C, TSTD1, SLC47A1, AIM2, SERP1, SLC8A1, SKP1, MAP7D1, STAT1, RPL27A, HLA-A, CKLF, EVL, NME2, MRPS21, GTF2E2, ABCD1, BACH1, FPR3, SFT2D2, MCL1, DTX3L, SVIL, ARL8A, TUBA1A, HSH2D, SDS, RPL36, HIF1A, HCFC1, ATP5MC2, HAVCR2, FYB1, NCEH1, ACOT7, OSBPL11, GSTK1, SNRPN, VSIG4, NDUFC2, RPS19, TPM3, HSPA5, PRKAG2, FCN1, PHC2, ADISSP, PCOLCE2, JUND, APOE, FIS1, PSMD11, ARF6, EIF3H, PLBD1, VMA22, NDUFB8, RTP4, VEGFB, GAS7, FBXO7, CCDC88A, PSMA4, ATP5MC1, PHLDA2, DUSP5, GNB1, ARHGAP10, RBM47, MT-ND2, NDUFB10, JUNB, CIAO2A, EIF5, ATG3, SMG1, COPS9, WDR1, ABL2, GNA15, RBBP4, SP100, GYPC, CHD1, TMEM50A, PFKFB3, PSAP, VEGFA, LYN, PA2G4, UBB, TAF10, BEX4, DNAJC1, CD300A, UBE2D3, YWHAZ, LY96, GAPDH, MYADM, RTF1, RPS20, LGMN, ATM, SHFL, FBXO6, WSB1, ATP13A3, PSMA5, VSIR, ATP5PO, SZRD1, COXFA4, PNP, SQOR, GADD45B, STX11, EIF5A, KHDRBS1, CYRIB, PLAUR, PPARG, FAM177A1, LTA4H, DEK, SUMF2, DOCK10, ADAR, CCL3, PIN4, PPP1CB, HLA-E, TBC1D10C, RPS15, LYZ, CLEC2B, ISG15, MAP2K3, RHEB, GIMAP7, IRF8, ITIH5, PPP1R18, NMT1, SH3BP2, SRP14, SYF2, NDUFA11, FCGRT, FAM89A, GALM, PSMB3, APOC2, KLHDC7B, RPS7, AREG, EEF1G, KIAA0040, MRPS6, PLAU, RSL24D1, CRIP1, TRAFD1, ST3GAL5, BATF, PSMA7, POLR2G, AKR1C3, APOL1, RTN3, RPL21, EEF1A1, PNPT1, UBE2Z, IRF1, TSLIG1, SERPINH1, CNP, HPGDS, RHOC, PLD3, BLOC1S1, SREK1IP1, SPCS3, TMEM230, ARHGDIA, CHP1, IL3RA, H1-4, COTL1, CD99, LY86, HNRNPDL, NRBP1, FKBP5, B4GALT5, RPLP2, RICTOR, FFAR4, RTCB, RPL15, NPL, FOSL2, RNF138, DUSP1, CFD, IRF5, RNF213, PABPC4, RNASE2, RPS4X, RPL10A, RPS8, VMO1, NDUFS4, NRDC, HINT2, RPS3, TCN2, NUCKS1, OAS2, RHOA, TIMP1, IER3, RNF114, SEC61A1, CDC73, DUSP2, EHD4, HSPA4, ETV7, HEG1, UBC, RPL7, JAML, TGFBR2, HSD3B7, NMI, GNA13, PDLIM1, MCEMP1, LILRB2, METRNL, IFITM3, GGA2, TNFRSF1B, LDHA, HMOX1, BCAT1, AIDA, ZFYVE16, HAPLN3, PRP4K, CYSLTR1, RBP4, ACP5, IGFLR1, MIDN, KLF6, COX7A2L, CDC42EP2, LIMS1, DPEP2, MLPH, SGK1, ATP5PF, UBE2S, ATRAID, DDX3X, LARP7, JARID2, BLZF1, PI4K2B, KARS1, MPHOSPH6, DDX18, MIER1, TECR, MLLT6, ME2, CIB1, DNASE2, MYO1E, TNFAIP6, APOBEC3A, MRPL23, MT1X, CTSB, ABCA1, NACA, CD69, FTL, KLHL6, GMIP, SLAMF7, MARCO, TGM1, IGBP1, RPL10, MSR1, PCBP1, RAD23A, MRPL33, BHLHE41, SGTB, PHLDA1, ACTR3, STMN1, IFI16, GLDN, SCD, CNBP, RAB8A, PYCARD, IGFBP4, SQSTM1, FLII, RPL37A, TRIM69, R3HDM4, SLC38A2, NDUFB2, CD46, WIPF1, RPS28, CD2AP, TRIM56, DYNLL1, SRGAP2, SNX1, WARS1, AQP9, GCLM, RHBDF2, SOD2, PSMA2, SLC31A2, PER1, NDUFA3, EIF3F, POMP, LAMP2, EPHX1, HNRNPLL, TMEM258, RPS17, DRAM2, S100A10, CD93, AFF4, B3GNT2, UBA1, KCTD12, TGOLN2, SIGLEC10, RPL18A, RIPK2, GPNMB, CYBA, CYB5R4, CXCL11, UBA52, ANKRD10, IFRD1, CYSTM1, KLF3, SPINT2, H3-3B, SH3BGRL, CEBPD, HK1, HNRNPH1, STOM, UXT, CSNK2B, TRA2B, LRPAP1, GPR34, TNIP2, HLA-DMB, HACD4, SIVA1, TAP1, ATP5IF1, SEMA4A, APP, HEXB, AUP1, SURF4, POLD4, ST8SIA4, STAT2, CTSL, LIMA1, OASL, ZYX, TBC1D2, PDK4, MAX, HAMP, AP5B1, IL15RA, CLEC12A, RPL31, PNPLA8, LAPTM5, C19orf53, HCK, NAIP, PARP9, CACYBP, PLEKHG2, MT-CO2, CCNL1, IGSF6, CD74, ISCU, CD274, H1-0, OPN3, CCPG1, PSMB8, LIMK2, CXCL16, DRAP1, ASPH, HDDC2, GRINA, TOR1B, ESRRA, TBC1D4, RNF130, RPL23, CYTH4, PRXL2C, SELL, ATP1A1, IRF2BP2, ARID5B, MPC2, TMEM106A, PSMB10, SRA1, BCL3, ITGAX, RPN1, CASP1, LST1, ITGA5, TCF4, MYOF, NRROS, RPL35A, PTPA, CLEC5A, S100A12, FGR, IFIT2, SLC2A3, NFU1, RPL14, WASHC1, SCIN, RPL6, ERP29, NDUFAF8, HPCAL1, GPATCH11, HP, LSM4, HSPA8, GPBP1, SERPINB1, ELF4, TCIRG1, OGFR, HNRNPU, SLC39A8, PSENEN, CXCL2, CD86, CALR, DMXL2, CCL4L2, CD40, ITM2B, TNIP1, MOB1A, CHMP4B, C1orf56, CHMP3, SH3BGRL3, CCL18, SPART, RPL26, RPL12, RHBDD2, CD80, RAPGEF2, CNPY2, ABCG1, LIPA, CCL8, RB1, NUPR1, CCL7, PLAC8, EIF4EBP1, PSMA1, HERC6, CSTA, NDUFB1, MRPL55, TNFSF13, MFSD1, SPPL2A, CORO1A, PCGF5, PPP4C, FUS, ST13, MSN, IER3IP1, IRAK1, LMO2, TTC3, IL1R2, UBR4, ACER3, TNFRSF1A, MOV10, PRELID1, AKT1S1, LAMTOR4, CD83, MAFB, RPL9, SRGN, EIF5B, LILRB3, SNX8, ADTRP, CHURC1, CD82, ZNFX1, NFKBIA, RGS2, UVRAG, TINF2, MDH1, RBP7, IRF2, PDIA6, TMBIM4, CSTB, DNM2, MT-ND6, BCL7B, PHPT1, FRMD4A, KLF2, LRRFIP2, SEMA4D, DDHD1, NUB1, RHOB, C1orf122, LSM6, TMEM140, IFI35, RASAL2, RPS9, PLAAT4, PTMS, TLR2, PPP1R15B, TMEM35B, SPHK1, PLIN3, GK, NRP2, ACP2, EWSR1, ACAA2, PRKCD, RPL19, IRF7, PCNX1, AGRP, CXCL9, PRSS21, CD37, ACIN1, STAB1, DSE, RPS16, RIPOR2, SNX6, GNPDA1, RHOH, RPL35, KAT8, UQCRQ, SDC2, INSIG1, NCOA7, NR1H3, DDIT4, NR4A2, KLF9, SOCS3, NDUFB5, PPP1R11, RUBCN, YWHAQ, ATP13A1, RAB11FIP1, AMFR, NDUFB7, RERE, MT-CO3, LRP1, RBBP6, PRDM1, RPS4Y1, PSME1, ISG20, CD53, UQCR10, DNAJC15, PSMA6, PIK3AP1, TOLLIP, RALBP1, LGALS9, B3GNT7, BID, HSPA1A, RPS27, STK17B, C1QA, RPS3A, USP18, PNRC1, MICOS13, TMEM14A, CHCHD5, ARF1, CEACAM21, NFKBIE, KIF5B, RGL1, CASP4, CD300E, PPT1, IL1RN, PSMB9, SPTLC2, ALOX5AP, DHX58, CCNI, PRDX1, ZBP1, ATP6V1E1, DOCK4, CSGALNACT2, LMBRD1, RPS18, MMD, TIMP2, PIM1, DNAAF4, ANXA2R, IFI6, PHACTR4, ACSL4, IL4R, NDUFS5, CARD19, PTPN2, CBX3, CHORDC1, UGP2, AKIRIN2, DYNC1H1, SPN, XAF1, TM6SF1, HSPE1, APIP, GALNT12, IGFBP2, CCL2, ETHE1, CDS2, GTPBP2, RPS15A, MVP, RAB1A, SETX, PIGP, RBMX, ATP2A2, PHLDA3, SMIM29, RIT1, CALM3, GPR183, NDUFA13, TTC14, RIGI, TKT, POLR2I, EVI2A, SLC39A10, HSPD1, RSRC1, DPY30, MGAT1, IL4I1, POLR2L, BHLHE40, TMEM123, ARHGAP27, PRKCB, MFSD12, SLC25A37, RPL13, MARCKS, TENT5A, SIAH2, WASHC2C, ARHGAP25, EIF4B, CST3, RPL5, RPS14, H2AJ, ARL2, SHOC2, SHISA5, LTBR, HERC5, RBM39, RASGEF1B, PEBP1, UBE2E1, IER2, ATF3, TSPO, PLXNC1, TFEC, GCH1, P2RX7, IL10, LRRC59, ATP6V1C1, IL10RA, PFDN1, STAT6, EMP1, LPL, TET2, CXCL8, DUT, SIRPA, UFC1, RPS2, BCL2A1, MAP3K7CL, KDM6B, TLR1, VIM, ETS2, EGR1, NBPF19, CLCN7, IRAK2, UBE2W, EIF3E, PCBP2, S100A8, TDRD7, ENDOD1, PANX1, TRIM22, NDUFA7, SBNO2, TTYH3, FABP4, RPS11, MS4A6A, GNAI2, VKORC1, SMARCA5, NDUFA2, CFLAR, CCL4, TEX14, EIF3K, HSP90AA1, R3HDM2, POLR2F, SERTAD1, IFNGR2, COXFA4L3, PPP1R15A, FNDC3B, CSF1, GRN, CTNNB1, HIPK2, ZNG1B, CHMP4A, HLA-DQB2, GOLIM4, C1orf162, PRMT2, SMCHD1, TREM2, SAT1, TAF9, NAMPT, SPARC, PTAFR, DNAJB6, UBE2J1, SLFN5, UTRN, JAK2, IFITM2, RPL13A, IFI30, UNC93B1, SRGAP2C, TLN1, MAFF, PGD, PFKP, TXNRD1, HNMT, PLPP3, DDX46, DOT1L, MYL12B, RAB7A, NKG7, NLRC5, FN1, KLF4, RPL36A, BASP1, ATP1B1, CYP1B1, ANAPC15, UBE2B, CXCL10, CD151, MTHFD2, PGAM1, SLC1A3, ARID5A, ZC3H12A, FABP3, COLEC12, TXN, RUNX3, CALM2, SRC, MT1F, CYP27A1, APH1A, CAPZB, NT5C3A, SLC3A2, RNPS1, CREG1, SAMD9L, PARP10, LTAP1, CD59, SUB1, TUBA1B, REX1BD, NAA50, RACK1, SMAP2, CAPN2, WTAP, TOM1, ROGDI, CLDN7, YKT6, NEDD8, TAPBP, GNS, EREG, RGS10, ACSL1, RPS23, CD52, ARL6IP1, UBE3A, PTPRO, MAT2A, SCAND1, PML, CD68, CBR1, CREM, CGAS, ATP6AP2, ANAPC16, HNRNPA2B1, MAPK1IP1L, BSG, CXCL1, MYD88, IFI27, CNDP2, ACTB, GIMAP4, TMEM70, RPS10, MARCKSL1, OAS3, MS4A7, DNAJA1, RPL37, SEC61B, ERO1A, PFDN5, RPS13, HLA-C, SLC30A1, ZC3HAV1, PHKG1, GBP5, CHST15, RSAD2, WASHC2A, NAGK, GPX3, KPNB1, DSTN, COX20, PLEKHO2, PRKACB, G0S2, HSPB1, VCP, IGF2R, CCRL2, ATP5F1A, ZNF267, C6orf62, NUP214, FFAR2, RALB, RILPL2, SIGLEC1, MICOS10, CYTH1, ST14, RPS5, DOK2, MLKL, RAB8B, SLAMF8, ETV6, HLA-DPA1, RPS27A, NBDY, LAP3, NEU1, H2AC6, PHF11, ARL6IP5, RPL27, P4HB, TLNRD1, SLC7A5, LCP2, MX2, HCLS1, SSR4, ITGAM, NDUFA1, COX7C, APOL6, PLA2G7, TPM4, GTPBP1, PABPC1, RPL7A, IFI44L, TNKS2, LMNB1, FCGR1A, CD302, MCUB, DDX3Y, CUTA, SORT1, PEA15, PFDN4, CD48, GBP4, ARL5B, SAMD4A, ARFGAP3, TPD52L2, HIGD1A, BAK1, PLEKHF2, FNIP2, TMSB4X, SLC43A2, FBP1, SP140, SUCLG1, BAZ1A, HLA-F, BBLN, SKIC8, SERPING1, MGMT, DCP1A, LY6E, ADGRE2, SAMHD1, TMOD3, GBP2, TDP2, LPCAT2, RNF13, HES4, CLEC4E, CKAP4, FOSB, HESX1, PPIL3, LILRB4, FAM20C, TNFAIP3, GAS6, IL6R, RPA3, HSP90AB1, GSDMD, PRRC2C, NAA10, EIF4G1, CXCR4, ELF1, DYNC1I2, MTF1, TBCA, APOBEC3G, ERBIN, STK40, TANK, APMAP, CD38, TRPM2, UBE2D1, HSPA1B, CMKLR1, MTIF3, RPL4, C19orf38, WDFY1, AQP3, TYMP, DENND1B, NR3C1, SPI1, NADK, DPYSL2, RABGAP1L, RHOG, HLA-DMA, ABHD5, CLIC1, S100A9, CD36, LAMTOR5, NFKBID, HLA-DQA2, IER5, OLR1, UQCR11, HLA-DOA, STXBP2, PRR13, N4BP2L2, RPL32, HLA-DRA, IFIT5, RUMY1, PSME2, KLF10, TMEM59, SDC3, STAC, GNB2, ATP5MF, S100A4, RBCK1, CTSS, NCF1, NFKB1, HIVEP2, TMA7, NAA38, LYSMD2, PDE7A, CYBB, HEBP1, GPR84, TNNI2, APOC1, TMEM256, TUT7, YME1L1, HACD3, H1-10, AHSA1, DDIT3, IL18BP, LAMTOR1, TNFSF13B, CALHM6, ARL6IP4, ANXA5, SEC11A, EIF4EBP2, HMGA1, AKAP13, CAPG, EIF4A2, FGL2, ZFP36L1, MT-ND4L, SLCO2B1, PPIB, MRPL1, RPL38, CLEC4A, SSB, SUCLG2, MT-ND5, FMNL1, SPCS1, PIGX, HEXA, MYO6, MAML2, SFPQ, CNIH4, TMSB10, ADAP2, CCR1, ABCC3, RAB31, TFRC, MX1, RALGDS, TOP1, DRAM1, MAP3K8, MGST3, ANXA4, NFE2L2, ARF5, SLC25A28, ZFAND2A, RIOK3, RPL3, MMP19, ARID4B, RAB20, UPP1, FOS, PPP4R2, MAP1LC3B, TNS3, GPR65, RABGGTB, RELA, JAK1, CIMAP1B, TCEAL4, IFIH1, ATP6V1F, VCAN, TGIF1, NFKBIZ, TPRA1, BRD2, HLA-DPB1, DYNLT1, ARLN, NPM1, KYNU, ANXA1, CLK1, NENF, SMIM30, DECR1, LGALS3BP, GTF2B, BST2, AXL, FLNA, ADGRE5, CMPK2, ARHGAP17, APEX1, TNFSF12, KIF22, KRAS, CPVL, ATP6V1B2, PTGER2, ZMIZ1, NINJ1, MT-ATP8, LAMTOR2, UQCRH, PITPNA, EIF2AK2, GUK1, RPL41, ENO1, MAPK6, MIS18BP1, CDKN1A, GMFG, TRIM21, MIF, MPP1, BTG3, ADAM8, IL6, H2AC19, HSPA6, BAG3, RPL11, PAFAH1B1, SPP1, SAMD9, RPL34, EZR, TCEAL8, CLU, PARP12, IQGAP2, MBOAT7, DHRS3, SF3B2, GLUL, BAG1, RETN, GSR, PRPF38B, MTCH1, N4BP1, RPL8, NEXN, RNASEK, DNAJA4, DEFB1, H2BC21, PARP14, SAMSN1, IL27, FAU, BTG1, IFITM1, MME, DNAJB1, HPSE, WASHC4, COX14, HLA-DQB1, TNFAIP8, PSMB2, FERMT3, SEMA6B, NOP53, TAF7, ATP6V1G1, CAMP, PLEK, HINT1, C3AR1, MACC1, ACTG1, FPR1, IDO1, HMGB1, SPAG9, HMGN2, TGFBI, ABHD12, APOL2, HSD17B11, PPA1, CHST11, CIRSR, RAB5IF, CD9, ZFP36, CD163, TICAM1, DYSF, LCP1, COX4I1, ATP5MG, HADH, POLR2K, DAZAP2, GABARAP, MRC1, NUMB, NFKB2, NAA20, BAZ2A, RESF1, LILRB1, PLEC, TSC22D3, MRPS33, NRAS, ADAM9, UCP2, IL15, CD55, TASL, MGST2, HSPH1, PARL, ST3GAL1, CSRNP1, ZEB2, PAK2, HADHB, SNRPB2, AAMDC, PTPN6, VAMP8, TGFB1, LSM3, JPT1, ANKFY1, COMMD6, EIF4A1, ELOC, ATP5ME, EEF2, PATL1, PECAM1, ZCCHC2, PTPMT1, GNG10, ALDOA, HLA-DQA1, HMGN3, NIBAN2, RAB10, CALM1, MOB3B, ACOT9, ELMO2, LILRA6, LAPTM4A, DLGAP4, REL, CFP, AKR1B1, STX4, THEMIS2, NT5C2, ALDH1A1, EVI2B, RNF19B, LAIR1, CCR5, ANOS1, ATP5MJ, GOLGA4, HS3ST1, HM13, KCNN4, ARL4C, FAM162A, DUSP3, RPL22, RPL17, LIMD2, JUN, EIF3L, TRIM26, AFTPH, PNRC2, BCL6, UBE2A, GRB2, CKS2, YBX1, LITAF, PLEKHM2, IFIT3, USP15, NUP62, CSF2RB, NAPA, H1-2, MT1E, FKBP4, LILRA5, SP140L, FYTTD1, TMEM51, TNF, HSBP1, ACYP2, CUL1, SLC25A6, TAP2, HELZ2, SNX10, HLA-B, ACOD1, TNFAIP2, GLMP, AKAP9, TCP1, ZNHIT1, TCF7L2, PSTPIP2, RMDN3, TAOK1, ABI1, ALOX5, RPS12, NSMAF, FAS, TMEM160, RPS24, EEF1B2, FUCA1, GTF2H5, AGTRAP, MZT2B, SDSL, MORF4L1, RAB9A, RPS25, DDX60L, RNASE1, RPL23A, ASCL2, TREM1, RELB, ECH1, ANPEP, TNFRSF14, LSAMP, EGR2, IL17RA, FAM20A, GAA, TMEM91, DMAC1, ACOT2, SERPINB9, IDS, FCF1, FLT1, ATOX1, CTNNA1, STK17A, FLOT1, M6PR, DESI1, TMEM14C, TNFSF10, IFI44, TUBA1C, SERPINB2, SELENOM, PPIC, S100A13, NR4A1, VAMP5, GCHFR, PKM, OAS1, GNG5, NUCLEOLIN, TRAPPC5, ATP5MC3, DST, SEM1, DCTN3, SLC11A1, VMP1, C5AR1, AK4, IGF1, CHIC2, TGM2, PRDX5, NBN, ANTXR2, ANKRD22, TRIB1, UBE2L6, H3-3A, GMPR, OTUD1, EMD, SECTM1, SLC25A13, TXNIP, EMP3, NFIL3, STIP1, SCARB2, ICAM1, SLIRP, ESD, ACO1, MYO1G, SUSD6, CES1, TOMM7, TNRC6B, NLRP3, OTOF, ZFAND5, COMMD3, RALA, SNN, UBALD2, SCP2, NARS1, SERPINB6, GPRIN3, TAGAP, LDHB, ECHDC1, RNF145, CMC2, TSC22D4, ALDH2, PRAM1, RGCC, HLA-DRB5, PIM3, FCGR3B, PANK2, P2RX4, FPR2, CSF3R, DDX60, OPTN, RGS1, DNAJC5B, JMJD1C, CETN2, CD81, TMT1B, PPM1K, LGALS8, MT2A, ETF1, SGMS2, CCL3L1, PPIF, S1PR4, TRIM25, RPLP1, HNRNPF, PLK3, LACTB, TANC2, LMO4, OVCA2, EMILIN2, RPS6, APOBEC3B, HMOX2, PMAIP1, MGLL, STX3, SLC43A3, MACF1, UBAP1, FCGR2B, PDIA3, SEC14L1, HLA-DRB1, STAT3, DPH3, COX6C, PET100, PLSCR1, MXD1, UQCRB, FHL1
Column: pnas.2018587118.sd01.xlsx-MNP_severe_vs_healthy-Unnamed_0

Genes (1079): LEPROTL1, PPARG, CAPN2, IL1R2, COX7C, TMEM50A, JUND, SRGN, RYBP, TPR, ADGRE5, ALOX5, TYMP, GSN, RNASE1, SVIL, DNAJB1, PLEKHO2, HSP90AA1, RPL26, MDK, MCUB, HSPH1, NAMPT, RAB20, GAPDH, LAMTOR2, AZI2, CXCL8, BASP1, IFI27, MRPL40, H2AZ1, RMDN3, PLK3, CSRP1, HLA-DQA2, MNDA, SMCHD1, MLPH, SMIM3, CIRBP, TANK, SELPLG, SPCS1, ACO1, SLC43A3, DLD, RPL37, RPL22L1, GCH1, CHCHD10, SIGLEC10, H2AC19, HAPLN3, IRAK1, CLU, GTF2I, RPS18, HMGB1, NFKBIZ, AGRP, POMP, ADAMTSL4, PLEKHO1, MGST3, RPL10A, LRPAP1, TXN, SERF2, DNAJA4, CD59, ANXA2R, CPVL, NDUFB7, TAGLN2, CCNL1, ANKRD22, H1-10, TAP1, LGALS3BP, TUBA1B, SPCS3, WTAP, RHOB, MAP1LC3B, KLF6, SNX2, MT1F, DUSP6, RPL29, UBE2B, HMOX2, SCP2, GPRIN3, TFRC, CFD, ITM2B, NECTIN2, CXCL3, ANPEP, BTF3, EIF4B, RHBDD2, CD300LF, ITGAM, GPNMB, SPPL2A, MT-ND4L, DNAJB6, CYTH4, LY86, KLF9, SARAF, JUNB, NCKAP1L, APOBEC3A, FNIP2, PSMA6, CD99, HERC5, HMGA1, RPL13A, MT-CO2, MINK1, PITPNA, NLRC5, CCR5, DMAC1, RAB10, SDC2, DUT, TNFSF13B, CAT, ACOD1, HSD17B11, THYN1, TMSB4X, JAK1, RBP4, SDCCAG8, SLCO2B1, LYN, MYO1G, INHBA, LCP2, TLNRD1, ANOS1, HDDC2, CTSB, RPL27A, HNMT, RPS2, NDUFS5, BSG, IL1RN, LMBRD1, TPM4, PSMB6, NOP10, LGALS1, POLD4, FIS1, CALM3, RTN3, MRPS26, TAP2, RGL1, CTSW, GYPC, CCL3L1, ARL8A, APOL6, S100A10, CIMAP1B, TIMP1, DGCR6L, FBP1, SERPINB2, STAC, MT-ND1, AHNAK, ECHDC1, TRIB1, PPCS, TGFBI, ETHE1, CTSS, DUSP2, PPIF, MICOS13, RPL15, UBE2D3, C1QA, PMAIP1, H2BC21, RPL18A, TPD52L2, IL10RA, THBS1, HVCN1, MAP3K8, DOK2, MT-CO1, SUSD6, VAMP5, H1-2, NAA20, SLC47A1, TNIP1, METRNL, HLA-DOA, SCCPDH, SPARC, CTSH, EZR, ATP2A2, RPL14, JUN, AQP3, STX4, VPS29, PHF3, STMP1, COLEC12, ZNF428, CES1, FLOT1, CD38, NDUFB10, TMT1B, TNFAIP2, TMEM176B, DDIT4, ATP6V1B2, NAP1L1, KARS1, PDLIM1, PLAUR, ADAM9, TGM2, PHLDA2, CD83, LACTB, CKAP4, CMC1, UBL7, ZFAND2A, NDUFB5, RNASE2, ZNF385A, RPL21, SH3GLB1, IL1B, SRGAP2, PLXNC1, SERPINB6, ACAA1, SCOC, OLR1, FRMD4A, CORO1A, SERPING1, CD68, NEXN, TMEM176A, ST3GAL5, TCEA3, GALM, APOE, MAFB, NDUFB4, RAB32, IGSF6, LGALS2, LAMTOR1, SIGLEC7, KCTD12, FCHO2, ATP1A1, MAP2K3, MAPK6, ISG20, PPP4R2, COXFA4, KCNN4, ARID5B, AK4, HBEGF, S100A12, DBNDD2, GGA2, HNRNPLL, IFNGR2, HMGN2, GCC2, ARHGAP18, ADAM8, RPL41, ARF6, GBP5, HSPA6, MPC1, FFAR2, RNASET2, TTYH3, ELF1, C1QB, RPS19, ABCG1, SGTB, NCF1, RPS4X, CLNS1A, NDUFV1, DDX60L, RBX1, NFKB2, IFITM3, RACK1, ACTB, SMIM14, PDE4DIP, RIPK2, H2AC6, NAA38, ISCU, CDC42EP3, AKAP9, CXCL11, TMED10, H3-3B, UBC, PLAU, CCL4, PHLDA3, PLEKHB2, HM13, PHB2, MOB1A, CCPG1, PLD3, PPP1R18, NINJ1, MT1G, DEMA1, WDR83OS, B4GALT5, CNBP, DEK, MACF1, ADGRE2, NBPF14, ATP1B3, IL15RA, CXCL1, CCL7, DYNLT1, RPS27L, PLA2G7, B3GNT5, PNPLA2, CCL2, CIB1, UBR4, CD47, CCL8, CTSC, OTUD1, ARHGDIB, DECR1, SPN, SUCLG1, FAM20C, TOMM7, INSIG1, BCL2A1, CHST15, CDC42SE1, RPLP1, COX7A2L, ALDOA, CPD, MS4A4A, MGST2, GBP2, TKT, TNFSF12, SLAMF7, FAM20A, TAF7, RAB8A, CALR, GLS, ADAM17, FOSB, TNFAIP3, CD9, ZBTB43, TYROBP, C6orf62, FLOT2, ATP6V1G1, PSMC2, LMNB1, RPS3, RTP4, GBP4, RPL23A, GPR65, RPL11, RGCC, EVL, CD74, CALM1, CD44, GLRX, CCL4L2, ACP5, COMMD9, IL6R, PYCARD, CD48, SNX8, ETS2, PSMB3, DST, CCDC88A, HLA-A, CXCL10, ACTG1, NR4A1, ARL6IP4, MT-ND2, MPP1, SHOC2, ARL8B, EPHX1, PIM1, MRPS18C, NDUFA2, RPL32, CD300E, CFP, RPS23, ITGA5, DRAM2, MAP3K7CL, MIS18BP1, RPL30, ATP5MC3, DUSP1, DPEP2, MCEMP1, GSTP1, EMILIN2, IL4I1, STAB1, RBPJ, ERH, STAC3, CXCL16, OSBPL1A, VMP1, LILRB4, OSCAR, HSPE1, VAMP8, IER2, APIP, CHMP4B, COX20, TMEM230, ARPC4, CD72, LSM2, BNIP3L, BTG1, ERO1A, SOD1, CXCL9, RIN2, STAT2, RETN, TRAPPC6A, APOC1, ADTRP, BAX, MYOF, FAM162A, PPIA, C3, HSPB1, BLOC1S2, IL17RA, MT-CO3, SLC5A3, GAS7, SIVA1, RNF19B, ATP5IF1, HMOX1, CD81, MYDGF, RPS5, CLEC5A, TLR2, ALDH2, ARHGEF28, LDHB, RPS26, SQSTM1, CTSL, AQP9, OAS1, HMGN3, NHLRC3, FGL2, ATP6V1C1, SERPINA1, ID3, UBB, RASSF4, MT-CYB, CLK1, IL2RG, MDH1, HSPA1B, LST1, FFAR4, FPR2, IFI27L2, SECTM1, MAFF, DPH3, TIPE2, RPS27, LIPA, BSCL2, MARCKS, HLA-DPA1, MME, ERP29, CYP1B1, MFSD12, FCGR3A, CDKN1A, JPT1, FNDC3B, FHL1, EHBP1L1, RPL17, SHTN1, TUBB, CKS2, ANP32B, RPL7A, IFITM1, RELB, AKR1B1, C1orf122, SRP9, STAP1, WDR26, NFKBID, PHB1, SUMF2, TIFA, MLF2, NCOA4, DSE, NDUFS3, SH3BGRL, IGFBP2, PLAAT4, BEX4, SNX6, DNTTIP1, S100A13, PHF11, NFKB1, HLA-DQB1, TAGAP, VAT1, CSF2RB, VSIG4, LTA4H, SLC2A3, STAT1, PHLDA1, EIF3H, ALDH3A2, SEC11A, SLC43A2, CHORDC1, GNGT2, TNFSF10, ZEB2, GRN, SPAG9, HLA-DQA1, TGFB1, BHLHE41, MCL1, NIBAN2, EIF3F, TNFRSF1B, IER3, KLF4, EDEM2, TMEM70, LILRA5, MSR1, BACH1, EIF3G, RALA, KLF2, MIDN, PPDPF, DDOST, BAG3, RPLP0, MT1M, TREM2, DHRS4, DDX3X, C1QC, C1orf162, ATP1B1, RESF1, GAA, PSAP, NFKBIA, ELOC, FLNA, TRMT112, H3-3A, GCHFR, HPSE, SERPINB9, KLHDC8B, GK, RPL31, PTPMT1, ENSA, SRSF3, HNRNPU, CD302, EGR2, GADD45B, ATP13A3, RPSA, ARL5B, MT-ND5, GPR183, CD37, RPS14, PPIC, APEX1, VMA22, SGK1, CCL23, NR4A2, GOLGB1, RRAGC, SYNGR2, PRAM1, ISG15, WDFY1, PLAAT3, SDS, CCR1, MMP19, HES4, MGMT, PDXK, TMEM109, RPS6, DDX24, CYP27A1, BRI3, BCL6, AXL, PARK7, RPL37A, LILRB2, CD52, BBLN, SUPT4H1, ACSL1, FCER1G, TSC22D3, FCGRT, RPL5, ABL2, HLA-DQB2, RASAL2, TNNI2, CCRL2, CYB5A, GNA13, GNB1, PER1, PILRA, LHFPL2, IRF2BP2, PRDX1, NBDY, NLRP3, RAB5IF, IDO1, PRCP, CCL18, TCIRG1, CTSD, CSTA, PNPLA6, JARID2, REX1BD, TEX264, CUTA, ZFP36L1, P2RX4, CYB5R4, NAA50, PSMB9, TGFBR2, ACOT2, PLPP3, KLF3, LILRA2, HAGH, GSTO1, LIMA1, CLN8, SLFN5, NFE2L2, DMXL2, TECR, MRPS6, RPS29, EMP1, ABHD5, CARD19, LRP1, PRKACB, KDM6B, TCF7L2, FMNL1, SPINT2, HEXB, IRF1, MRPL57, STMN1, ZFYVE16, TNFAIP6, CYB5R3, MT2A, UQCR10, MX2, AP1S2, SAMSN1, ID2, RBMS1, CYRIB, FCN1, NUP62, SHISA5, CSTB, AMIGO2, COQ2, NR1H2, PECAM1, DDX21, CD274, TOMM5, SEC61G, UPP1, S100A8, ATRAID, OPTN, ZNF267, ZFP36, RTN4, CD93, SSU72, GPD1, TBC1D4, ECH1, CSF1, EEF1A1, HMGN1, CITED2, MBOAT7, MS4A7, PCOLCE2, SNU13, TNFSF13, UBE2J1, PCBP1, CIRSR, ATP5F1E, RHOC, CRTAP, AKR1C3, RBM39, NCSTN, ICAM2, HSPA1A, LIMS1, TOP1, LENG8, RNF145, ARLN, SPHK1, PLBD1, RPS25, LYZ, RSL1D1, FDFT1, PPT1, LPL, TMEM14C, UBALD2, NACA, NCK1, MT-ND4, LSM4, GSTK1, MIF4GD, CEBPD, MRPL17, NUCKS1, IVNS1ABP, PTGER2, FUCA1, C5AR1, PFDN5, TMEM35B, CALHM6, HLA-DPB1, MAN2B1, PKD2L1, CORO1B, NME3, RAB11FIP1, EFHD2, PTPRE, CCDC90B, MRPL43, TXNIP, PDCD4, RGS1, RNF5, DNAJC4, ERBIN, CRIP1, CLEC4E, FGR, GNG5, VCAN, BTN3A2, FOS, HP, MT-ND3, GLUL, TSPAN3, LITAF, CCDC85B, CSGALNACT2, TSPAN4, RSL24D1, JAML, EID1, VMO1, ALDH1A1, RPL6, CLEC12A, MRPL34, XRCC6, FPR3, ITGAX, RPS12, XRN1, S100A9, IER5, LNPEP, CALM2, TSPO, WARS1, UFC1, IL18, KLF10, RND3, PRDX5, RGS2, MARCO, COXFA4L3, CAPG, MGAT1, MRPS18B, RPL19, NUCLEOLIN, IFITM2, MRPL54, HINT2, ADM, CHLSN, DYSF, TRA2B, ADISSP, SPP1, ABI3, MTHFD2, SH3BGRL3, NGRN, FKBP4, OCIAD1, ACTR3, KRAS, SRGAP2C, IFI6, NUPR1, HLA-DRB5, NPM1, EIF4EBP1, ADH5, SCARB2, ZNG1B, SLC39A8, COMMD6, MRC1, NKG7, SLC38A2, MPC2, SAT1, PPP1R15A, FABP4, DDX18, EAF1, ICAM1, KMO, RILPL2, CD53, RHBDF2, PRKCB, HIF1A, LILRB3, FOLR3, DRAM1, BHLHE40, HACD4, EGR1, MXD1, RIGI, APOC2, ZFP36L2, ATF3, FNIP1, HNRNPA1, AREG, TMSB10, ARFGAP3, DEFB1, PEBP1, GBP1, PRSS21, PDE4B, UBE2D1, MYADM, HLA-DRB1, ST8SIA4, SOCS3, RPS15, CXCL2, SLC25A37, SEMA6B, PTMS, PNP, HINT1, PSTPIP2, ACOT9, EREG, GCLM, RHEB, THBD, TAOK1, TMEM14B, BCAT1, PDCD1LG2, IL3RA, PAG1, CREM, CD151, HLA-DRA, HAMP, HLA-DMA, FN1, SERPINH1, SH3BP2, MT-ATP8, HLA-DMB, ACOT7, YWHAZ, EIF4EBP3, SERTAD1, VMA21, EIF4A2, RDX, RPL10, RNF213, FPR1, EEF2, ZC3HAV1, NOP53, RIT1, PYURF, TCEAL4, EIF1, FAM177A1, HLA-C, SOD2, SQOR, SIDT2, NRIP1, IFIT2, ASPH, TCEAL8, VEGFA, TREM1, CACYBP, GDE1, PLEK, CEBPB, ALOX5AP, SUB1, FTL, TMEM167A, LMO2, CLEC4A, SPOP, RPL3, PIM3, HSPD1, NAPSA, NBN, CST3, COMT, UBE2Z, GPI, CCL3, COX14, P2RX7, ATF5, G0S2, BAZ1A, EMP3, MRPS21, SMIM26, LSM6, MT-ATP6, PFKFB3, RSAD2, FOSL2, RAB1A, TAX1BP1, HS3ST1, DOCK4, CFLAR, PRDM1, SDCBP, IGF2R, EPSTI1, RBM47, CXCR4, DNASE2, RPL28, CD4, SCD
Column: pnas.2018587118.sd01.xlsx-MNP_severe_vs_moderate-Unnamed_0

Paper: PMC8017719 (part 1 of 3)
